Gene lists read by software from the paper's tables and supplementary files (Rummagene). Names were converted to human gene symbols, whatever the organism studied; row order is not kept.

Genes (372): ABI3, ACP5, ADA2, ADAP2, ADORA3, AIF1, ALOX5AP, APOBEC3H, APOC1, APOE, AQP9, ARHGAP15, ATP10D, BASP1, BCL2A1, BTK, C1QA, C1QB, C1QC, C3AR1, C5AR1, CALHM2, CALHM6, CAMK1G, CAVIN3, CCL2, CCL3, CCL5, CCL8, CCN4, CCR1, CCR2, CD14, CD180, CD2, CD209, CD248, CD300A, CD300C, CD300LF, CD33, CD37, CD4, CD48, CD52, CD53, CD68, CD7, CD72, CD74, CD80, CD83, CD84, CD86, CEACAM21, CEACAM4, CERCAM, CFP, CHST2, CLEC11A, CLEC1A, CLEC2B, CLEC4A, CLEC4E, CLEC5A, CLEC7A, CLIC2, CLIP4, CMKLR1, CMTM2, CNRIP1, COL6A1, COL6A2, CPXM1, CPZ, CREM, CRIP2, CSF1, CSF1R, CSF3R, CTNS, CTSB, CTSD, CTSK, CXCL10, CXCL13, CXCL9, CYBB, CYRIA, CYTH4, DCN, DEGS1, DHX58, DKK3, DNAJC5B, DOK2, DOK3, DPEP2, DPYD, DRAM1, EBI3, EFEMP2, EFS, EHD2, EMILIN2, EMP3, ENG, EPSTI1, EVI2A, EVI2B, FAM20A, FAM78A, FCER1G, FCGR1A, FCGR2A, FCGR2B, FCGR3A, FCN1, FECH, FES, FGL2, FGR, FLI1, FLT3LG, FMNL1, FOLR2, FPR1, FPR2, FPR3, FYB1, GAB3, GBP1, GBP4, GGT5, GIMAP1, GIMAP4, GIMAP5, GIMAP6, GLIPR2, GMFG, GNAI2, GNB4, GNG2, GPNMB, GPR132, GPR137B, GPR183, GPR34, GPR65, GPR68, GPR84, GYPC, HAPLN3, HAVCR2, HCK, HCLS1, HCST, HIC1, HK3, HLX, HMOX1, HOPX, HSD17B14, HSPB2, HVCN1, ICAM1, ICOS, IFFO1, IFI30, IFI6, IGFBP7, IGSF21, IGSF6, IKBIP, IL10, IL10RA, IL18BP, IL1RN, IL21R, IL2RA, IL2RB, IL4I1, IRF9, ITGA4, ITGAM, ITGAX, ITGB2, KANK3, KCNJ15, KCNK13, KLHDC7B, KLHDC8B, KLRD1, KLRG1, KMO, LAIR1, LAP3, LAPTM5, LAT2, LAYN, LCP1, LCP2, LGALS1, LILRA1, LILRA2, LILRA3, LILRA5, LILRB1, LILRB2, LILRB3, LILRB4, LILRB5, LIMD2, LIPA, LITAF, LRRC25, LRRC8C, LST1, LTC4S, LUM, LY86, LY96, LYL1, MAF, MAFB, MAN2B1, MAP7D1, MFGE8, MGAT1, MMP1, MMP12, MMP25, MMP9, MNDA, MPEG1, MS4A4A, MS4A6A, MSC, MSN, MSR1, MXRA8, MYO1F, MYO1G, NAGK, NCF1, NCF2, NCKAP1L, NFATC1, NFKBIA, NFKBIE, NKG7, NLRC4, NLRP3, NR3C1, OSCAR, P2RY10, P2RY13, P2RY6, PARVG, PCOLCE, PDCD1LG2, PDLIM7, PDPN, PIK3AP1, PIK3R5, PLA2G7, PLEK, PLEKHO1, PLEKHO2, PLPP7, PLXDC1, PMP22, PPM1M, PRAM1, PRR16, PRRX1, PRRX2, PSAP, PTAFR, PTGIR, PTPRCAP, RAB33A, RAB42, RAB8B, RAMP3, RARRES2, RASSF4, RGS1, RGS19, RHOG, RHOH, RIGI, RNASE2, SAMHD1, SAMSN1, SASH3, SCARF1, SDC2, SECTM1, SELPLG, SERPINF1, SERPING1, SH2D3C, SIGLEC1, SIGLEC10, SIGLEC5, SIGLEC7, SIGLEC9, SIRPB1, SLA, SLAMF8, SLC11A1, SLC15A3, SLC2A5, SLC31A2, SLC38A6, SLC49A3, SLC66A3, SLC7A7, SLCO2B1, SMARCD3, SNX10, SOCS3, SOD2, SPHK1, SPI1, SPON2, SPP1, SRGN, ST8SIA4, STAB1, STAT2, STOM, STX11, TBC1D10C, TFEC, TGFB1, THBD, THY1, TIMP1, TIPE2, TLR1, TLR2, TLR6, TLR8, TMEM86A, TNF, TNFAIP2, TNFAIP6, TNFRSF4, TNFRSF9, TNFSF12, TNFSF13B, TPBG, TPSAB1, TREM1, TREM2, TRPV2, TSPAN4, TWIST1, TXNDC15, UBE2L6, UROD, VAMP5, VASN, VMO1, VSIG4, WAS, WIPF1, WNT2, ZMYND15, ZNF385A
Column: aging-12-104102-s002..xlsx-Supplementary_Table_1-Supplementary_Table_1_List_of_372_commonly_upregulated_genes_in_TME
Caption: data or RNAseq data (Figure 1A). Details of these 372 genes were presented in **Supplementary Table 1**

Genes (1948): A1BG, A2M, AARS1, ABCB1, ABCB7, ABCB8, ABCE1, ABCF1, ABCF3, ABI2, ABI3, ABI3BP, ABL1, ABL2, ACADVL, ACAT1, ACKR1, ACO2, ACP1, ACP5, ACTA1, ACTA2, ACTB, ACTC1, ACTG1, ACTN1, ACTN3, ACTN4, ACTR3, ACVR1, ACVRL1, ADAM33, ADAP2, ADORA1, ADORA3, ADRA2A, ADRB2, AFDN, AFF4, AGFG1, AGTRAP, AHNAK, AHR, AHSG, AIRIM, AKT1, AKT2, AKT3, ALAS1, ALB, ALDH2, ALOX5AP, ALYREF, AMBP, AMFR, AMOTL2, ANKH, ANKHD1, ANKHD1-EIF4EBP3, ANKRD17, ANKRD28, ANKS1B, ANOS1, ANP32B, ANXA1, ANXA3, ANXA6, ANXA7, AP2M1, AP2S1, AP5B1, APBB1, APEX2, APOA1, APOC1, APOE, APP, APPBP2, APPL1, AQP1, AR, ARCN1, ARF1, ARF3, ARF6, ARFGAP1, ARFGAP3, ARHGAP15, ARHGAP17, ARHGAP4, ARHGDIB, ARHGDIG, ARHGEF2, ARID1A, ARIH1, ARIH2, ARL6IP1, ARMC7, ARPC1B, ARPC2, ARPC3, ARRB1, ARRB2, ASF1B, ASL, ATAD3A, ATF1, ATF2, ATF4, ATG12, ATG16L1, ATG5, ATIC, ATN1, ATP10D, ATP1B1, ATP5F1B, ATP5ME, ATP5PO, ATP6V1A, ATP6V1B1, ATXN1, ATXN2, ATXN7, AUP1, AURKA, BACH1, BAD, BAG2, BAG3, BAG6, BAIAP2L1, BARD1, BASP1, BBLN, BCAP31, BCAR1, BCL10, BCL2, BCL2A1, BCL2L11, BCL6, BCR, BECN1, BGN, BID, BIK, BIRC2, BIRC3, BLK, BLNK, BLOC1S6, BMF, BMP7, BNIP3, BNIP3L, BOK, BPGM, BRCA1, BRD3, BSG, BTBD2, BTK, BTRC, BUB3, C10orf88, C1QA, C1QB, C1QBP, C1QC, C1RL, C1S, C1orf21, C3, C5, C5AR1, C5orf24, CA8, CACNA1A, CAD, CALCOCO2, CALM1, CALM2, CALM3, CAMK1G, CANX, CAPNS1, CAPZB, CASK, CASP1, CASP8, CATSPER1, CAV1, CAVIN2, CBL, CBLC, CCBE1, CCDC136, CCDC184, CCDC185, CCDC33, CCDC57, CCL2, CCL8, CCNA2, CCND3, CCNK, CCR3, CCR5, CCT2, CCT3, CCT4, CCT5, CCT6A, CCT7, CCT8, CD14, CD180, CD2, CD209, CD226, CD247, CD248, CD2AP, CD300LF, CD33, CD34, CD38, CD3D, CD3G, CD4, CD44, CD46, CD48, CD5, CD52, CD53, CD58, CD63, CD7, CD72, CD74, CD81, CD82, CD86, CD8B, CD9, CD93, CDC37, CDC42, CDC45, CDC5L, CDC6, CDCA7L, CDH1, CDH2, CDK11B, CDK18, CDK2, CDK5RAP2, CDK9, CDKN1A, CDKN2AIP, CDKN2C, CDKN2D, CEACAM5, CEBPA, CEBPD, CEBPZ, CELSR1, CENPV, CEP162, CEP43, CEP57, CEP97, CERCAM, CFL1, CFP, CFTR, CHD1, CHD3, CHD4, CHD7, CHMP2A, CHMP3, CHMP4B, CHST15, CHUK, CISH, CLEC11A, CLEC4M, CLEC7A, CLIC1, CLIC2, CLIP1, CLIP4, CLTA, CLTC, CLU, CMTM2, CMTM3, CMYA5, CNBP, CNKSR1, CNR1, CNRIP1, COL14A1, COL6A1, COL6A2, COL8A1, COMT, COPA, COPB1, COPS2, COPS3, COPS5, COPS6, CORO1A, CORO1C, COX6A2, CPSF7, CPTP, CRCT1, CREB1, CREB5, CREBBP, CREM, CRIP2, CRK, CRP, CRYAB, CSF1, CSF1R, CSF2RA, CSF3R, CSNK1A1, CSNK2A1, CSNK2A2, CSNK2A3, CST1, CTBP1, CTBP2, CTNNB1, CTNNBL1, CTSB, CTSD, CTSK, CTTN, CUEDC2, CUL1, CUL2, CUL3, CUL5, CWF19L1, CWF19L2, CXCL13, CXCL9, CXCR3, CXCR4, CYB5R3, CYBB, CYCS, CYFIP2, CYLD, CYP2C18, CYP2C8, CYP4F12, CYTH4, DAAM1, DAB1, DAB2, DARS1, DAZAP1, DBN1, DCAF1, DCAF6, DCN, DCP2, DCUN1D1, DCX, DDB1, DDIT3, DDX1, DDX17, DDX18, DDX21, DDX31, DDX39B, DDX3X, DDX42, DDX5, DDX50, DDX56, DDX6, DEGS1, DERL1, DES, DGCR6, DGKD, DHRS2, DHX15, DHX58, DICER1, DIMT1, DISC1, DISP1, DKK3, DMWD, DNAJB1, DNAJB11, DNAJC7, DNMT3A, DNMT3B, DNTTIP2, DOK1, DOK2, DOK3, DOK4, DPEP2, DPYD, DRAM1, DRG1, DSP, DST, DTNB, DVL3, DYNC1H1, DYNC1I1, DYSF, EBI3, ECSIT, EDA, EDA2R, EED, EEF1A1, EEF1A2, EEF1AKMT3, EEF1B2, EEF1D, EEF2, EFEMP2, EFS, EFTUD2, EGFR, EGR1, EGR2, EHBP1, EHD2, EIF1B, EIF2AK2, EIF2S1, EIF3A, EIF3B, EIF3C, EIF3CL, EIF3E, EIF3F, EIF3G, EIF3H, EIF3I, EIF3K, EIF3L, EIF4A1, EIF4A2, EIF4A3, EIF4G1, EIF4G2, EIPR1, ELAVL1, ELF3, ELK1, ELMO1, ELN, ELOB, ELOC, ELP3, EMILIN1, EMILIN2, EMP3, ENAH, ENG, ENKD1, ENO1, EP300, EPB41, EPN1, EPN2, EPN3, EPOR, EPRS1, EPS15, EPS8, EPSTI1, ERC1, ERG, ERG28, ERH, ESR1, ESRRA, ESYT1, ETHE1, ETS1, ETS2, ETV6, EVI2A, EVL, EWSR1, EXOSC10, EZR, F13A1, F2, FAF1, FAM107A, FAM110A, FAM120A, FAM124B, FAM3A, FAM9B, FARS2, FARSA, FAS, FASTK, FAU, FBXL12, FBXO6, FBXW11, FBXW7, FCER1G, FCGR1A, FCGR2A, FCGR2B, FCGR3A, FCN1, FECH, FERMT3, FES, FGFR3, FGR, FHL2, FHL3, FHL5, FKBP4, FKBPL, FLI1, FLII, FLNA, FLNB, FLT1, FLT3, FMNL1, FMOD, FN1, FNBP1, FNDC11, FNTA, FOS, FOSL1, FOXG1, FOXP4, FSTL1, FTH1, FTSJ3, FUBP1, FUBP3, FUNDC2, FUS, FXR2, FXYD7, FYB1, FYN, FZR1, G3BP1, G3BP2, GAA, GAB1, GAB3, GABARAPL1, GADD45A, GADD45G, GAPDH, GAR1, GAS7, GATA2, GATA3, GBP1, GCDH, GCH1, GCN1, GEM, GEMIN2, GEMIN4, GEMIN5, GET4, GFI1B, GFRA1, GGA1, GGA2, GGA3, GGT1, GHR, GIMAP4, GIMAP5, GIMAP6, GIPC1, GIPC2, GLIPR2, GLP1R, GLRX3, GLYR1, GMCL1, GMNN, GMPS, GNA13, GNAI1, GNAI2, GNAI3, GNAO1, GNAQ, GNAS, GNAZ, GNB1, GNB2, GNB4, GNG10, GNG11, GNG12, GNG13, GNG2, GNG5, GNG7, GNG8, GNGT2, GNL3, GNPNAT1, GOPC, GORAB, GP6, GPNMB, GPR183, GPRASP1, GPSM2, GPSM3, GRAP2, GRB2, GRIP1, GSK3B, GSTK1, GULP1, GYPC, GZF1, H1-10, H1-2, H1-3, H1-4, H2AC11, H2AC12, H2AC13, H2AC15, H2AC16, H2AC17, H2AC25, H2AX, H2BC11, H2BC12, H2BC15, H2BC18, H2BC5, H3-3A, H3-3B, H4C1, H4C11, H4C12, H4C13, H4C14, H4C15, H4C16, H4C2, H4C3, H4C4, H4C5, H4C6, H4C8, H4C9, HAUS1, HAX1, HBA1, HBA2, HBE1, HBG1, HBP1, HCK, HCLS1, HDAC1, HDAC2, HDAC3, HDAC4, HDAC5, HDAC6, HEATR1, HECW2, HEMGN, HEY1, HGF, HGS, HHEX, HIC1, HIC2, HIP1R, HIPK3, HIVEP1, HK2, HK3, HLA-A, HLA-B, HLA-C, HLA-F, HLA-G, HMG20A, HMGA1, HMGB1, HMOX1, HMOX2, HNF1A, HNRNPA0, HNRNPA1, HNRNPA2B1, HNRNPA3, HNRNPAB, HNRNPC, HNRNPD, HNRNPDL, HNRNPF, HNRNPH1, HNRNPH3, HNRNPK, HNRNPL, HNRNPM, HNRNPR, HNRNPU, HOMER1, HOMER3, HOOK3, HOPX, HOXA1, HOXA10, HOXA5, HOXB2, HOXB5, HOXC9, HOXD12, HOXD3, HP, HP1BP3, HRAS, HSD17B14, HSD3B7, HSF5, HSP90AA1, HSP90AB1, HSP90B1, HSPA1A, HSPA1B, HSPA1L, HSPA4, HSPA4L, HSPA5, HSPA8, HSPA9, HSPB1, HSPD1, HSPE1, HTRA1, HTT, IARS1, ICAM1, ICAM2, ID2, IFI16, IFI35, IFI6, IFIT3, IFIT5, IFNAR1, IGF1, IGF1R, IGF2, IGF2BP1, IGFBP5, IGFBP7, IGSF21, IGSF6, IKBIP, IKZF4, IL10, IL10RA, IL12RB2, IL15, IL1R2, IL1RN, IL21R, IL27RA, IL2RA, IL2RB, IL32, IL4R, IL6ST, ILF2, ILF3, ILK, IMMT, INPP5A, INPP5D, INPPL1, INSR, IPCEF1, IPO5, IQCB1, IQGAP1, IQGAP2, IQSEC1, IRAK1, IRAK3, IRF1, IRF3, IRF8, IRF9, IRS1, IRS2, IRX3, ISG15, IST1, ITCH, ITGA4, ITGA5, ITGAD, ITGAL, ITGAM, ITGAX, ITGB1, ITGB2, ITK, ITPR1, ITSN2, IWS1, JAK1, JAK2, JAK3, JAKMIP2, JAM3, JMJD6, JUN, JUP, KANK2, KASH5, KAT5, KBTBD7, KCNAB2, KCNH2, KCNIP3, KDM1A, KDM5B, KDR, KHDRBS1, KHSRP, KIAA1549, KIAA1958, KIFAP3, KIFC3, KIT, KLC3, KLC4, KLF10, KLF6, KLHL12, KLHL32, KLRC1, KLRC2, KLRD1, KLRG1, KMT5A, KNOP1, KPNA2, KPNB1, KRAS, KRR1, KRT1, KRT13, KRT15, KRT18, KRT19, KRT40, KRT8, KRTAP5-9, LACTB2, LAIR1, LAMA3, LAMB1, LAMP2, LAP3, LAPTM5, LARP1, LARP7, LARS1, LAT, LAT2, LBP, LCE2D, LCK, LCP1, LCP2, LDHA, LDHB, LEPR, LEPROTL1, LGALS1, LGALS3, LGALS3BP, LIG4, LILRB1, LILRB2, LILRB3, LILRB4, LIMA1, LIMD2, LINGO1, LITAF, LMNA, LMO1, LMO2, LMO7, LNX1, LOC102724197, LONP1, LOX, LOXL4, LRATD2, LRCH3, LRIF1, LRP1, LRP2, LRP8, LRPPRC, LRRC32, LRRC59, LRRK1, LRRK2, LSM3, LSP1, LTB4R, LTBP1, LUM, LUZP4, LXN, LY86, LY96, LYAR, LYL1, LYN, LYST, LZTR1, LZTS2, MAD2L1BP, MAF, MAFB, MAFF, MAG, MAGEA1, MAGEA11, MAGEA12, MAK16, MALL, MAN2B1, MAP1A, MAP1B, MAP1LC3A, MAP1LC3B, MAP1S, MAP3K1, MAP3K11, MAP3K12, MAP3K3, MAP3K5, MAP3K7, MAP4K1, MAP4K5, MAP7D1, MAPK1, MAPK10, MAPK11, MAPK6, MAPK8IP1, MAPK8IP2, MAPK9, MAPRE1, MAPT, MASP1, MASP2, MAST1, MATR3, MAVS, MBD1, MBD3, MBIP, MBNL1, MBP, MCF2, MCM2, MCM3, MCM5, MCM6, MCM7, MDFI, MDM2, MECP2, MED1, MED14, MED19, MEOX1, MEOX2, MET, MEX3C, MFGE8, MGAM, MGAT1, MID1IP1, MID2, MITF, MKI67, MLH1, MME, MMP1, MMP25, MMP3, MMP9, MMS19, MNDA, MOB1A, MPG, MPP1, MPPED1, MPZ, MRPL43, MRPS23, MS4A1, MSC, MSN, MSR1, MSX2, MTA1, MTA2, MTCH2, MTHFD2, MTOR, MTREX, MTUS2, MUL1, MYBPC1, MYBPC2, MYC, MYD88, MYH10, MYH3, MYH8, MYH9, MYL12A, MYL4, MYL6, MYO1F, MYO1G, MYOC, MYOD1, NAA15, NACA, NAGK, NAIP, NAMPT, NAPB, NAT10, NCF1, NCF2, NCF4, NCK1, NCK2, NCKAP1, NCKAP1L, NCOR1, NCOR2, NCSTN, NDC80, NDUFS3, NEDD4, NEDD4L, NEDD9, NEFM, NEIL3, NEK6, NEURL4, NF1, NFATC1, NFKB1, NFKB2, NFKBIA, NFKBIE, NHERF1, NHERF4, NINJ2, NKG7, NKRF, NKX3-1, NLRC4, NLRC5, NLRP1, NLRP3, NME4, NOD1, NOD2, NOL8, NONO, NOP53, NOP58, NOS2, NOS3, NOTCH1, NOXA1, NPAS2, NPM1, NR1H4, NR2C2, NR2F2, NR2F6, NR3C1, NR3C2, NR4A1, NRIP1, NSA2, NSD3, NSF, NSG2, NSUN2, NTAQ1, NTPCR, NUCB1, NUCLEOLIN, NUDC, NUDT21, NUFIP2, NUP155, NUP188, NUP205, NUP214, NUP58, NXF1, OBSL1, OCLN, OGT, ONECUT1, ORC2, ORC4, ORC5, OS9, OSGEP, OSTF1, OSTM1, OTUD4, P2RY6, PA2G4, PABPC1, PABPC4, PACRG, PACSIN1, PACSIN2, PACSIN3, PAEP, PAFAH1B2, PAFAH1B3, PAK1, PAK2, PAK5, PAN2, PARP1, PARVG, PAX8, PBX1, PCBP1, PCBP2, PCDHA4, PCMT1, PCNA, PCYT2, PDCD10, PDCD4, PDCD6, PDCD6IP, PDCL, PDE4DIP, PDE6D, PDGFA, PDGFB, PDGFRB, PDIA3, PDK2, PDLIM7, PDPK1, PEMT, PEX19, PFDN5, PFN1, PFN2, PHB1, PHB2, PHF1, PHF19, PHLDA3, PI4K2A, PIAS1, PIAS2, PIAS3, PICALM, PICK1, PIK3R1, PIK3R3, PIM1, PIN1, PIR, PKM, PLA2G2A, PLA2G7, PLAU, PLAUR, PLCG1, PLD3, PLEC, PLEK, PLEKHA6, PLEKHG2, PLEKHO1, PLEKHO2, PLSCR1, PLSCR4, PLTP, PML, PMP22, PNMA5, PNP, PNPLA2, POLR2C, POLR2J, POP1, POT1, POU2F2, PPARG, PPARGC1A, PPHLN1, PPIH, PPP1CA, PPP1CB, PPP1CC, PPP1R12A, PPP1R18, PPP2CA, PPP2CB, PPP3CC, PPP3R2, PPP5C, PPP6C, PPP6R1, PPP6R2, PPT1, PRAM1, PRDX2, PRDX3, PRKAB1, PRKAB2, PRKACB, PRKCA, PRKCB, PRKCD, PRKCQ, PRKD1, PRKD2, PRKDC, PRLR, PRMT1, PRNP, PRPF31, PRPF40A, PRPF8, PRR16, PRRC2C, PSAP, PSEN1, PSMA1, PSMA3, PSMA4, PSMA5, PSMA6, PSMA7, PSMB1, PSMB10, PSMB2, PSMB6, PSMC5, PSMD11, PSMD13, PSMD2, PSMD3, PSMD4, PSME3, PSMF1, PSRC1, PSTPIP1, PTAFR, PTGER3, PTGES3, PTGIR, PTK2, PTK2B, PTK6, PTMS, PTPN11, PTPN12, PTPN5, PTPN6, PTPRB, PTPRC, PTPRCAP, PTPRG, PTPRJ, PTPRO, PUF60, PUM1, PURA, PWP1, PXN, PYCARD, PYCR1, PYGM, PYHIN1, RAB10, RAB33A, RAB4A, RAB5A, RAB5C, RAB8B, RABAC1, RABGAP1, RAC1, RAC2, RACK1, RAD21, RAD23A, RAD54L2, RAD9A, RAI14, RALBP1, RALY, RAMP1, RAMP3, RAN, RANBP9, RAP1B, RAP2B, RAPGEF1, RAPGEF2, RARA, RASA1, RASA3, RASSF7, RASSF9, RB1, RBBP4, RBBP6, RBBP8, RBM14, RBM3, RBMX, RBPMS, RBSN, RBX1, RCAN1, RCC1, RCN2, RDX, RECQL5, REEP6, REL, RELA, RELB, RER1, RERE, RET, RGS1, RGS13, RGS14, RGS16, RGS18, RGS19, RGS2, RGS20, RGS3, RGS4, RGS5, RGS6, RHEB, RHOG, RHOH, RHOJ, RHOXF2, RHPN1, RIBC2, RIC8A, RICTOR, RIGI, RIMS4, RIPK1, RIPK2, RIPK3, RNASE2, RNF103-CHMP3, RNF114, RNF122, RNF135, RNF144A, RNF150, RNF168, RNF19A, RNF2, RNF216, RNF31, RNF32, RNF7, RORA, RORC, RPA1, RPF1, RPL10, RPL10A, RPL11, RPL12, RPL13, RPL13A, RPL14, RPL17, RPL18, RPL19, RPL21, RPL22, RPL23, RPL23A, RPL24, RPL26, RPL26L1, RPL27, RPL27A, RPL30, RPL31, RPL35, RPL35A, RPL36, RPL38, RPL4, RPL5, RPL6, RPL7A, RPL8, RPL9, RPLP0, RPLP1, RPLP2, RPS10, RPS11, RPS13, RPS14, RPS15, RPS15A, RPS16, RPS18, RPS19, RPS2, RPS20, RPS23, RPS24, RPS25, RPS27A, RPS27L, RPS28, RPS3, RPS3A, RPS4X, RPS4Y1, RPS5, RPS6, RPS6KA1, RPS6KA3, RPS6KA5, RPS6KB1, RPS7, RPS8, RPS9, RPSA, RPTOR, RRP1, RRP12, RRP15, RRP7A, RRP8, RSL1D1, RTN3, RTN4, RUFY1, RUNX1, RUNX1T1, RUVBL1, RUVBL2, RXRA, S100A2, S100A8, S100A9, SAMHD1, SAMSN1, SAP30, SART3, SDC1, SDC2, SDC3, SDC4, SDCBP, SDHA, SDHB, SEBOX, SEC22A, SEC24C, SEC31A, SECTM1, SELE, SELL, SELP, SELPLG, SEMA4D, SEPHS1, SERPINA1, SERPINB3, SERPINB9, SERPINF1, SERPING1, SET, SF1, SF3B3, SF3B6, SFPQ, SFTPC, SFTPD, SGCG, SGTA, SGTB, SH2D2A, SH2D3C, SH2D4A, SH3BP2, SH3GL2, SH3KBP1, SHB, SHBG, SHC1, SHMT2, SIAH1, SIGLEC7, SIN3A, SIPA1L3, SIRAL1, SIRPB1, SIRT1, SIVA1, SKAP1, SKAP2, SKI, SKP1, SKP2, SLA, SLA2, SLC15A3, SLC16A1, SLC25A4, SLC25A47, SLC25A5, SLC2A1, SLC2A4, SLC31A2, SLC38A2, SLC38A6, SLC7A7, SMAD2, SMAD3, SMAD4, SMAD5, SMAD7, SMAD9, SMARCA4, SMARCC1, SMARCC2, SMARCD3, SMARCE1, SMCHD1, SMN1, SMN2, SMURF1, SMURF2, SNAP25, SNAPC3, SNAPC5, SNAPIN, SNCA, SNCAIP, SNCG, SND1, SNRNP200, SNRNP70, SNRPA1, SNRPB, SNRPC, SNRPD1, SNRPD2, SNRPD3, SNRPF, SNRPN, SNURF, SNW1, SNX10, SNX3, SNX33, SNX9, SOCS1, SOCS2, SOCS3, SOD2, SON, SORBS2, SOS1, SOX2, SOX9, SP1, SP100, SPATA24, SPATS2L, SPEN, SPG21, SPHK1, SPI1, SPOCK1, SPOP, SPP1, SPRED1, SPRY2, SPTAN1, SRC, SREBF1, SREK1IP1, SRF, SRGN, SRP14, SRP9, SRSF3, SSBP3, SSRP1, ST13, STAB1, STAP2, STARD13, STAT1, STAT2, STAT3, STAT5A, STAT5B, STAT6, STAU1, STAU2, STIP1, STK16, STK4, STOM, STON2, STX11, STXBP1, SUGT1, SULT1E1, SUMO1, SUMO3, SUPT16H, SUSD2, SUV39H1, SUZ12, SVIL, SYK, SYNCRIP, SYNE4, SYTL1, SYVN1, TAB1, TAB2, TAF1, TAF4, TAGLN, TAGLN2, TAP2, TARDBP, TARS1, TBC1D10C, TBC1D22B, TBC1D23, TBC1D8, TBK1, TBP, TBXA2R, TCAF1, TCERG1, TCF3, TCF4, TCF7L2, TCOF1, TCP1, TEK, TERF1, TERF2IP, TES, TFAP2C, TFDP1, TFE3, TFEC, TFR2, TFRC, TGFB1, TGFB1I1, TGFB2, TGFBR1, TGFBR2, TGFBR3, TGFBRAP1, TGM2, THAP12, THBS1, THBS2, THY1, TIA1, TIAL1, TIMM29, TIMM50, TIMP1, TIRAP, TJP1, TK1, TLE5, TLN1, TLN2, TLR2, TLX2, TLX3, TMCC2, TMEM147, TMEM168, TMF1, TMPO, TMSB4X, TMX1, TNF, TNFAIP2, TNFAIP3, TNFAIP6, TNFRSF13B, TNFRSF13C, TNFRSF17, TNFRSF1A, TNFRSF1B, TNFRSF21, TNFRSF4, TNFRSF9, TNFSF10, TNFSF12, TNFSF13, TNFSF13B, TNFSF4, TNFSF9, TNIK, TNK2, TNNT1, TNNT3, TNPO1, TOLLIP, TOMM40, TOP1, TOPORS, TP53, TPBG, TPM1, TPM2, TPM3, TPR, TPT1, TRA2B, TRADD, TRAF1, TRAF2, TRAF3, TRAF4, TRAF5, TRAF6, TRAPPC2, TRAPPC6A, TRIM21, TRIM25, TRIM27, TRIM28, TRIM29, TRIM32, TRIM33, TRIO, TRIP10, TRIP6, TSC1, TSC22D1, TSG101, TSPAN4, TSPAN6, TSSK1B, TTC1, TTC9C, TTLL12, TUBA1A, TUBA1C, TUBA3C, TUBA3D, TUBA4A, TUBB, TUBB2A, TUBB2B, TUBB4A, TUBB6, TUBE1, TUFM, TULP3, TWIST1, TXN2, TXNDC11, TYK2, TYMS, TYRO3, UACA, UBA52, UBAP2L, UBB, UBC, UBE2E2, UBE2I, UBE2L6, UBE2M, UBE3A, UBE4A, UBQLN1, UBQLN2, UBQLN4, UBR4, UCHL5, UFD1, UNC119, UPF1, URB2, UROD, USP20, USP21, USP3, USP36, USP4, USP42, USP7, USP8, UTP14A, UTP18, VAC14, VAMP8, VAPA, VASN, VASP, VAV1, VCAM1, VCAN, VCL, VCP, VDAC1, VDAC2, VDAC3, VHL, VIM, VKORC1, VLDLR, VPS35, VSIG4, WAS, WASL, WBP4, WDR12, WDR5, WFIKKN1, WFIKKN2, WIPF1, WRNIP1, WSB2, WWOX, WWP1, WWP2, XK, XPO1, XRCC5, XRCC6, XRN1, XRN2, YAP1, YARS1, YBX1, YBX2, YBX3, YES1, YWHAB, YWHAE, YWHAG, YWHAH, YWHAQ, YWHAZ, ZAP70, ZBTB16, ZBTB20, ZBTB25, ZC3HAV1, ZCCHC10, ZFP36, ZIC3, ZMYND11, ZNF165, ZNF263, ZNF385A, ZNF417, ZNF426, ZNF558, ZNF638, ZNF677, ZNF711, ZNF775, ZNF787, ZSCAN1, ZWINT
Column: aging-12-104102-s003..xlsx-Supplementary_Table_6-Unnamed_1
Caption: were significantly enriched. Detailed GO, KEGG and PPI results were shown in Supplementary Tables 2–**6**

Paper: PMC7655158
